Source: Rummagene, which extracts columns of genes from supplementary tables. Genes are given as human symbols even where the study used another organism, and not in the table's order.

Genes (6): LEP, CSN2, DGAT1, FASN, SCD, CSN3
Column: ajas-19-0520.nxml--Gene
Caption: when the effects of alleles are evaluated, A is advantageous but not significantly so (**Table 2**)  Significance of differences in milk yield, composition, and qualities among alleles (p-values)DGAT1LEPFASNSCD1CSN2 (A, B)CSN2 (A1,A2)CSN3LGB

Paper: PMC7888502
